Paper: PMC11369174 (part 2 of 2)
Gene lists read by software from the paper's tables and supplementary files (Rummagene). Names were converted to human gene symbols, whatever the organism studied; row order is not kept.

Column: 44320_2024_55_MOESM4_ESM.xlsx-A_Domains_in_study-gene_name
Genes (71): PPIA, PTBP1, CASK, DMD, RUNX1T1, CREBBP, TLN1, KPNA4, CSNK2A1, SHC1, FKBP1A, AURKA, DOK1, SNX9, MAPK8, GABARAPL1, VCL, MSN, IRS2, GABARAPL2, EPHA3, SIN3A, EZR, MDM2, PIK3R1, MAP1LC3A, USP7, GGA3, GGA1, AP1G2, EIF4A1, EPS8L1, PTK2, EIF3B, G3BP2, CBX3, OXSR1, AHNAK2, MAP1LC3B, ARFGEF2, PDCD6IP, GRAP2, ALYREF, GABARAP, WWTR1, EPHB2, AP2B1, MBP, TLN2, NEDD4, G3BP1, EIF4E, CLTC, TERF1, SUMO1, ABL1, BRD4, SMURF2, RDX, EPS15, PDZK1, CHD1, NCK1, WDR5, SPOP, PEX14, GTF3A, REPS1, SNX27, KPNB1, ZMYND11

Column: 44320_2024_55_MOESM4_ESM.xlsx-B_Domains_screened_not_included-gene_name
Genes (8): MDM2, IPO4, DOK3, PSMD9, ILK, PDZK1, GORASP1, GGA2

Column: 44320_2024_55_MOESM5_ESM.xlsx-A-binding_peptides-prey_gene_name; 44320_2024_55_MOESM5_ESM.xlsx-C-bait_domain-prey_protein-prey_gene_name
Genes (522): TPM1, PRUNE1, CAPN3, CDKN2A, FAT1, LRTOMT, SCN2A, KAT6A, SCN10A, TFAP2B, DCAF6, GATA5, JAK3, LDLR, KIF1C, GPIHBP1, ATM, TFAP2A, MYH7, SPART, AAAS, OPTN, MYO7A, CARD10, ARSB, MBD5, UBQLN2, MPDZ, CPS1, CLN6, RTN4R, BRIP1, HADHA, BLOC1S3, RPL5, RET, MITF, FUZ, KCNQ3, STAC2, CCDC40, MAFB, TSC2, ACAD9, FAM222A, COX15, NLRP3, PQBP1, BRAT1, TFAP2E, CHD3, HIKESHI, BAG3, ABCC6, BMPR2, WHRN, INCENP, PIAS1, ZBTB20, POMT2, PAFAH1B1, CACNA1H, ORC1, STOX1, ALX3, KRT14, CHD4, GFAP, PRPF6, SCN9A, CREBBP, WRN, EVC2, GJB1, GJA8, RHBDF2, PSEN1, NEK1, SPEG, CDT1, BBS2, ELOVL4, ATN1, KCNJ1, MAPK8IP3, ANK2, OPA1, EGR2, BCL11A, CASR, RUNX2, APC, PHOX2B, GLDC, SGCA, SETD5, KRT74, LITAF, POMT1, OTOF, KCND1, SLC2A1, PDE6A, WRAP53, BBS1, PDE3A, MT-ATP6, PIK3R1, UBA5, ASXL1, CHD2, SCNN1B, SLC26A4, TFAP2C, PRKAG2, POGZ, MAGI2, ALMS1, SIX3, HCN1, DEPDC5, MYH9, STK11, KISS1R, TRPC6, GOSR2, MLC1, KRT77, PCNT, KCNQ2, FOXRED1, CEP57, ATP6V1B2, FGFR1, CSRP3, ALPK3, MAPT, UBIAD1, SLC7A14, ZNF526, RYR2, DISC1, PEX1, PALB2, RSPH4A, KMT2A, MTMR14, SCN1A, LHX4, DNMT3B, HNRNPK, HCN3, DNAI2, NTRK1, BRCA2, WT1, PKP2, GLIS2, DNAAF2, SLC22A5, HSPB1, PIEZO2, TWIST1, POLR3B, WNK4, SLC4A1, APOB, WFS1, NR5A1, KRT1, WDFY3, DYSF, NOBOX, TMEM67, NLRP12, GUCY2D, MYPN, KCNJ2, CHEK2, CPT1A, EMD, CHCHD2, FLG, OTX2, SMAD4, LDLRAP1, ABRAXAS1, PRDM1, ARL13B, OCA2, TNFRSF13C, SLC16A2, CTNND2, NDUFB8, SCN5A, BSCL2, SBF2, CDH3, HCN4, COLQ, CFTR, MYO15A, TNNI3, ARID1B, STAT2, KCNH2, RYR1, DUSP6, TSEN34, CRYAA, SPECC1L, REEP6, SCNN1A, TSC1, SLC52A3, CHCHD10, IL2RG, RARS1, DPF2, SLC26A1, TTN, CSNK1D, SMN1, FBXO7, ANXA11, PRKN, PDHA2, PSTPIP1, DES, TBC1D24, CEP135, SLC7A9, GAA, IKBKG, CDKL5, ZIC1, KCNC3, MSX1, KAT6B, CACNA1C, GTPBP3, DCTN1, MAF, SYNGAP1, SURF1, FUS, CYBA, USP8, CBL, BUB1, IFIH1, ABCA4, MYC, MKS1, CHD7, CDH2, TWNK, FLVCR2, GATA1, PNKP, ACTN2, ESPN, KMT2D, AUTS2, BTK, CEP120, LMNA, SZT2, BICD2, FOXC2, UNC119, MSH2, MAGEL2, AIRE, PRX, PDX1, HNF1A, SYNE1, KMT2B, GATA6, BLTP1, TBXA2R, RECQL4, HMBS, NRL, MED12, ABCB4, DHX38, XPC, TPM3, MYCN, MYH7B, SVIL, EPAS1, PDHA1, GP9, FANCG, PAX6, KCNT2, PINK1, SCN3A, IRF6, IRS2, NAV3, EGFR, UNC13D, LBR, PKHD1, CNGB1, STAMBP, ARHGEF10L, SSUH2, PLP1, ZBTB42, ARAF, KNSTRN, AGPAT2, ISG15, ERCC1, TARDBP, CFAP410, KCNQ1, PHOX2A, MUTYH, ZFHX3, CDH4, SLITRK5, POLR1C, RBM20, SASH1, MAP2K4, PANK2, TMEM87B, NDUFS6, SMARCA4, NBN, SP110, TTC19, TAB2, NIPBL, RNASEH2B, FOXL2, DOK7, STIM1, PEX13, POLG, SMARCA2, PDHX, RBM10, KCNE1, PLEC, TRPV4, CENPF, CHD5, OSTM1, GATA4, LHX3, PKD1, TINF2, RNF13, DNAI1, SPRED1, TYK2, LDB3, RERE, SCN8A, SOS1, SALL1, CSNK1E, ROM1, MTPAP, PCCA, AKT1, ZEB2, KRT9, DYRK1A, CDC45, SPTAN1, ZIC2, HUWE1, ARFGEF2, INPPL1, AHI1, STAT3, ATRX, SCN4A, FOXG1, GALT, CLCNKB, PTCH1, BCOR, DKC1, RETREG1, INPP5E, FSHR, MRE11, DSP, FLNA, TYR, NALCN, SQSTM1, GYS2, NUP107, CASK, ACADVL, ABCG2, ARID1A, KCNQ4, ABCB6, SOX17, SOX3, IRF8, CIC, NACC1, NSD1, KRT17, TNNT2, MPC1, ACVRL1, CDH1, LCA5, NANOS1, NKX2-5, RB1, GAD1, GRIN2A, ANKRD11, SH3BP2, PPP1R1B, CACNA1A, KMT2C, BRCA1, LZTR1, AKAP9, SMC1A, COQ8A, POLA1, FANCA, NFE2L2, KIT, KRT5, AR, CLCN1, TP63, SH2D1A, TRAF7, CTNNB1, RAF1, MLH1, KRT16, EFHC1, MYH11, FA2H, GLI2, PEX6, NDUFB11, SATB2, DCC, SLC38A8, PRDM5, ING3, PAX5, SKI, INAVA, VCL, SRCAP, DUSP7, GNPTAB, NDUFS4, KIF1A, MSL3, BMPR1A, EP300, PDE4D, ATP8B1, PGAP2, RPS6KA3, ASNS, ASXL3, AVPR2, MED13L, HGSNAT, SLC29A3, DMD, SLX4, CUL7, RBM15, TBK1, DYNC1H1, DHCR7, COPA, MYOZ2, PMS2, BCL10, WWOX, BCL11B, NPC1, TP53, MECP2, STRA6, RDH12, MATR3, ATF7IP, ZNF469, TUBB3, BLK, SOX9, COQ2, PTPN22, KIF1B, BARD1, TFG, TRIOBP, FOXC1, MYH6, DNAH11, SLC12A3, NEXN, CBS, MARVELD2, FHL1, MYBPC3

Column: 44320_2024_55_MOESM6_ESM.xlsx-GO_Terms-GeneName
Genes (1530): TCIRG1, EIF2B4, AFF2, MYH1, KIF1B, SLC16A2, TP53, NDUFS6, SF3B1, GATA2, PIGC, SOX9, SLC2A10, FRMPD4, HADHB, SNCA, AXIN2, PCSK9, STAT2, DNAH11, TUBB6, GP9, MYLK, LRTOMT, SLC17A8, BMPR1A, ISG15, RPS26, TUBA3E, TMEM216, CTNNB1, MYPN, FHL1, ZBTB11, NDUFB8, FH, LDB3, CHD3, PAH, TYR, PPP2R5D, SUFU, AURKA, TFEB, TBX5, GLIS2, ACADS, KCNC3, SPTAN1, MYH7B, TNNT3, TTC7A, HERC1, ALDH18A1, NDUFB11, NSD1, BRCA2, SLC5A2, WFS1, CCDC22, DYRK1A, PNKD, JAK3, ZBTB16, NR2E3, MYH8, KIF1C, PAX3, NFKB2, HIVEP2, GFI1, HARS2, DDC, FLCN, CRPPA, POLR3A, TPM4, CC2D1A, TSEN54, DTNBP1, CDKN1C, KIF6, MAT1A, PGAP2, SPRY4, SNAP25, SIX2, RAC1, DOK7, PIK3CA, ERCC6, KCNE1, PYGL, GATA5, MRPS2, FGFR1, ALOX12B, HCN4, PDE4B, ACAD9, GNAS, ING4, IGHMBP2, BSCL2, FLT3, RFXANK, PTCH1, ZDHHC9, ANKRD11, POMT2, AAAS, TCAP, TBX18, NKX2-5, ZNF142, GOSR2, NR5A1, DSP, NONO, LARS2, DEPDC5, ABCC8, SPTA1, SIX5, PPP1R3A, RAD50, KRAS, TFAP2C, TBCE, LRP6, KRT4, ING2, MAPK8IP3, SGMS2, FBXW7, PABPN1, TGDS, PRKAG2, MAPKBP1, UNC80, PPM1D, WAS, PITX2, PAX2, GJB1, MC1R, CSTB, MUTYH, KRT17, EEF1A2, ASL, SMARCA2, ABCB4, DNAH5, CAMK2A, SEPTIN9, KDM2B, CHMP2B, UBTF, ERBB4, MXI1, GATA1, PHYKPL, MAK, ARMS2, TGIF1, GM2A, DNAI2, KIF21A, LEMD2, SLC25A13, ADNP, TYROBP, GREB1L, PAX9, CARD10, MYD88, BLOC1S3, SLC13A5, KRT71, PLP1, PRUNE1, NCF2, KCNT1, POMT1, KIT, KRT6C, KCNJ12, RIN2, EMD, FAM222A, RYR1, WDFY3, FLNA, CHD7, ARSL, MAT2A, MTO1, MTOR, HEPACAM, MEFV, PLOD2, KAT6A, CCDC39, ODAD3, MAP2K1, GLB1, RP9, ELANE, CSNK2A1, VCP, TPCN2, DCX, DMRT2, MAP2K2, KRT8, IRF8, FOXF2, ARID2, SLC12A3, TWNK, RET, LHX4, SLC25A16, SMAD6, FZD4, EGFR, LRP5, BLTP1, KIF1A, TMEM47, SLC35C1, ABCG2, MYH14, EEF1A1, WT1, CDT1, HECW2, RIT2, TMEM87B, THRA, SMARCE1, FOXE1, SOX10, PRDM6, LZTS1, NEBL, CBX2, CYLD, SH2D1A, PANK2, TBC1D24, ELF2, CACNA1G, SMN1, CACNA1E, CEP290, NEU1, VHL, LMX1A, F13A1, NAV1, SLC12A5, IMPDH1, PQBP1, ABRAXAS1, NLRP3, REEP1, KRT14, OR2J3, GDAP1, STIL, DGKE, SPAST, TBL1XR1, MLH3, ACTC1, STRADA, DUSP7, DYSF, NEK1, DONSON, CCND2, MERTK, KCNA1, MYL2, MYOF, MLC1, NOTCH2, HSD17B3, SPG7, DCTN1, ZFHX3, PRPS1, CACNB1, AP4E1, OBSL1, ACTN3, RFX6, ACTG1, PINK1, KRT26, MKS1, KRT9, ROBO3, PUS1, SLC30A10, PDE4A, PLEC, TUBB4B, GCH1, VANGL1, SLC17A5, SUMF1, CRYAB, DCC, XPA, ANK3, STAT3, ZIC2, TCF4, MTPAP, RNF216, ZNF335, TBK1, TMEM240, LDHD, HPCAL1, PRCC, RDH12, SNCB, INF2, TAF1L, UNC5C, NUP107, TTC19, PRNP, SMAD3, FAM111A, IFIH1, MYH9, CDH4, MCC, ADAT3, OTX2, CUL7, PRDM16, CLCN4, SLITRK5, CACNA1B, DPY19L1, MAPK8IP1, ALPL, NACC1, PAX5, PER2, INCENP, ERMARD, TSC1, TFG, ZFP57, SLTM, CDKL5, BHLHA9, RAD54L, TUBA3D, TFR2, MUSK, NR2F1, PGM3, RPS6KA1, TBATA, MYH7, UBIAD1, RFXAP, MT-ATP8, CACNA1F, CRX, MFN2, CPLANE1, TCF12, PNKP, JAGN1, MYH2, FOXC1, HCN1, RAC2, POLR1C, HNF4A, RSPH1, MCPH1, HNF1A, SEPSECS, MAFB, ACTB, EPHA2, SLC24A5, MYO7A, EPHB2, EPAS1, SLC7A7, BRIP1, BCL11B, USP19, STK11, PCARE, DES, PAX7, TGFBR2, CACNB2, CLCN2, MCM2, EVC2, PRICKLE1, FLNB, FOXC2, SLX4, DDX3Y, PDE6A, NCALD, RIPK1, DDR2, PRPH2, KRT2, UBQLN4, SLC5A1, RBM20, POP1, IRF2BPL, NBN, TNNI3, SLC35A3, BLM, KRT12, G6PC1, HSD3B7, GATA3, DPY19L2, GRIN2B, KCNC2, MED13, SLC52A3, ALS2, RNASEH2B, POLG2, SLC26A1, ACVRL1, SLC20A1, MAX, SLC38A8, MED13L, KCNMA1, FSHR, PAFAH1B1, BICC1, BRDT, CHRNE, TUBA3C, RBM15, ISCU, RERE, CDH23, ZFPM2, DCDC2, CLN3, GATA4, RHCE, RBM10, POTEI, FMN2, BFSP1, MYC, AR, RB1, YARS2, KIF11, LHX3, SHANK3, IARS2, PGAP3, LRRK2, KRT25, PARD3, MAGI2, SIN3A, HRAS, SGCB, CHRND, PRPS2, RLIM, AIPL1, FANCM, CDAN1, JAG1, ANXA11, NKX2-1, EP300, DPM3, DUOX2, NEFL, ING5, NIPBL, SRY, ESX1, RPL5, B9D1, MSH2, PMS2, DMRT3, HCCS, FLG, TREX1, CABP2, BAP1, TRPM7, SGCD, BLK, CIZ1, POLK, OCA2, ARMC5, GIGYF2, UBE3B, HUWE1, DIAPH1, RHBDF2, KRT27, TELO2, MCCC2, TACO1, SCRIB, ZBTB24, PRDM1, CHD5, BMPR1B, ESPN, NR3C2, MYF5, FZD6, AARS2, MRE11, GAN, EVC, ATOH7, KCNQ3, ALDH5A1, ADSL, C19orf12, TUBGCP6, DUSP6, ATP1A2, OPTN, CTCF, BCL11A, FOXI1, MEF2C, MARVELD2, ZNF526, SLC26A2, TFAP2E, PRKAR1B, UBA5, AP4M1, FANCA, PTS, AK1, MT-ND5, KCNE2, HPS4, NRL, GLI3, ASNS, LDLR, MYOCD, BBS7, CENPF, MEN1, FGD1, ALG6, DMD, KCNQ2, TBXA2R, SMARCAL1, DDHD2, JUP, SLC7A9, PITPNM3, CHD2, KNSTRN, DNAAF1, TJP2, CARD14, POU4F3, PTPN11, MORC2, ACTG2, SCN4A, MEF2A, CDKN2A, ATN1, SEPTIN12, ATP6V1B2, SLC34A3, MYH6, WDR62, RAX, PDE4D, KRT20, HOXD13, BRAT1, EGLN1, FANCG, CASZ1, MBD5, PLCE1, NEB, MYCN, DLC1, NALCN, NR0B2, CYBA, CLPB, NLRP1, POLH, PIEZO1, SGCA, SMC3, FUS, GFI1B, LPIN2, SLC25A1, WHRN, BCOR, MYLK2, MPDZ, YWHAZ, SNTA1, MMACHC, PTPN22, LZTR1, KCNQ4, FXN, STAC2, UPF3B, PSEN1, GLI2, FOXP2, TSHR, SOX12, MAD1L1, CCDC40, ALX3, HNRNPH2, ATM, EYA4, MPC1, XPC, HESX1, RUBCN, ATP2B3, MYOT, OPHN1, HPS5, PNPLA6, ABCC9, STAR, NTRK2, IL2RG, TGM1, SLC25A20, SLC37A4, MESP2, DPH1, CDC45, KLF1, PCCA, CA4, ADCY6, PHOX2B, BRCA1, GJA8, INSR, PLN, KRT5, SLC35A2, COLQ, MSX1, SVIL, HSPB1, TRPV4, GYS2, HTRA2, MYH10, SLC40A1, SET, CSNK2A2, ZC4H2, NPC1, NPAS2, NTRK1, CDH3, KIAA0586, ULK2, PKHD1, COQ8A, IRS2, DMRT1, ALK, RIPK4, TICAM1, KCNJ8, TWIST2, TRAF7, INO80, TPM3, ACTA1, NRAS, SDR9C7, SASH1, TSEN34, KCNC1, UBN1, COX15, KIF7, TMIE, NNT, KRT6A, CFTR, HOXB1, TET2, PRDM8, MMADHC, CACNA1A, KCNQ5, SCO2, CUX2, PAM16, RP1L1, CYP2C9, SATB2, SLC26A3, ARHGEF10, STRA6, SCN5A, EPG5, ZBTB20, TNNC1, ATRX, FOXP1, TFEC, PROP1, PRKN, SLC52A2, TUBB8B, RPS6KA2, CYP21A2, SOX2, AGPAT2, HADHA, PIKFYVE, CHD4, PRX, TFAP2B, ASH1L, GFM2, CEP97, CYP17A1, HCFC1, SSUH2, GCM2, NANOS1, CHEK2, SOX18, AFF3, VCL, HPCA, LITAF, PDE3A, PIEZO2, RNF135, SMARCA4, CSNK1E, FOXG1, GAA, ACVR1, PKP2, HNRNPK, KCND1, PLEKHG5, TNFRSF13C, BRAF, VARS1, KLHL40, TCF3, CEP57, VPS13B, BUB1, KRT75, UROS, ZEB2, CBS, SLC30A2, AGTR1, SRGAP1, SYNE1, TPM1, ABCA4, KIAA0753, PIK3R1, OTOF, SDHAF1, CNGB1, TUBB8, PRDM5, SCN10A, PRCD, USP8, MINPP1, VWA3B, ETV6, KIF5A, RYR3, RARS1, APOB, ANK2, FOXL2, LDLRAP1, EIF2B5, PRKAR1A, DHX38, TMEM107, SYN1, ABHD12, SLC12A1, DYNC1H1, JAK2, KRT77, VMA12, HNRNPA1, ABCA12, ACTA2, DDX3X, RRM2B, PROKR2, SCN3A, AMER1, SOX17, ALX1, GUCY2D, CTNS, SBF2, CUL4B, ARID1A, KRT73, EXOSC2, DRGX, SLC29A3, RAD51D, CPOX, EZH2, GABRA1, MAGED2, TBX1, SCNN1B, PAX6, SKI, SMARCB1, BAG3, RFT1, FEZF1, CNGA1, INPP5E, SYNGAP1, COX20, UNC13D, AMOT, MRPL3, ARHGEF10L, TSFM, EHMT1, ZNF423, KCNC4, HBD, SETBP1, NPHP1, BBS2, KRT15, ZEB1, BMPR2, CARD9, RTN4R, WRAP53, MTFMT, KIF21B, INAVA, WRN, TPM2, ARG1, COPA, ANTXR1, MECP2, SNAP29, COQ2, POLA1, SOX8, AUTS2, LBR, KRT3, SETX, SLC22A5, MAPT, FBXO7, MT-ATP6, SOS1, KIFBP, ABCD1, PHKA2, MAPK7, BCKDHA, MESP1, PDHA2, EYA1, ARID1B, SPEG, WBP2, IQCB1, MAP3K1, MVK, TUBB4A, TUBA1A, NDUFAF7, KRT1, SLC2A5, PDHX, ATP8A2, TUBA1B, USH1G, HMBS, CENPE, SHROOM4, SLCO2A1, SC5D, NDUFS4, NHLRC1, MYT1L, ZFHX2, KCNH1, PAX4, ITGB3, CRYBG3, MTHFR, TINF2, KANSL1, PDHA1, L1CAM, GFAP, CACNA1C, MPZ, PCDH19, WDR6, ALX4, CLN6, TUBB3, DCAF6, SQSTM1, TAF1, ADCY5, PIGN, SMCHD1, KRT13, VSX1, DPF2, BARD1, EDEM3, HNRNPH1, TTN, FECH, GRIK4, HGD, AHDC1, MT-ND4L, POGZ, NLRP12, SLC27A4, ACTN2, KCNJ11, KCNJ2, GRIN2A, DISC1, RETREG1, ERF, MATR3, CSNK2A3, CEP41, AIRE, FEZF2, HLCS, SACK1H, CD247, SHOX, SPRED1, ALAS2, PKD2, VIM, BBS1, RTEL1, RP1, FOXE3, STX7, CPS1, ABCA3, KIF5C, MSL3, CDH1, TAS2R38, ALDOA, PRPF3, TBL1X, PRICKLE2, PHOX2A, SLC25A38, CYP2C19, VPS37A, PHF6, ZMYND11, CHRNA4, CTNNA3, MAP4K4, MBTPS2, ING3, CSNK1D, WNK4, PRRT2, TAB2, RAD51, ATAD3A, SPTB, SLC7A14, NOTCH1, CLCN1, ROM1, RAD21, MYO18B, ARL13B, TTLL5, MITF, RYR2, HGSNAT, DRAM2, PEX13, XIRP1, G6PC3, DHX37, DRC1, CEP152, SH3BP2, TBX4, DPYS, PPP3CA, SETD5, CLCN5, RAC3, OTP, TLK2, SCN2A, LEF1, COA8, TFE3, EFHC1, DMXL2, CPT1A, CACNA1S, IFT43, PPP2R2B, CEP120, GPR101, TH, LRP2, NPHS1, PNPO, UNC119, PURA, EBP, SCN11A, NHERF1, SOD1, HOMER2, AHI1, ATG16L1, TMEM165, NEXN, KCNQ1, CLDN16, NR3C1, RPGRIP1L, MOGS, TNNT2, GRIN1, CRTC3, FIG4, WWOX, SPART, MYF6, DHTKD1, POLR3B, CNGB3, MEGF10, FIP1L1, KIF5B, KCNJ1, NR0B1, ACD, MYO3A, ERBB2, IRF6, CDK10, TSC2, HAX1, CTNND2, CDC6, HEXA, MMAA, CEP83, PRPF6, APC, TRIP11, TFAP2A, STAMBP, SCN3B, RBM48, RSPH4A, BUB1B, KRT79, ELOVL4, TRIOBP, ABCG8, ABCC6, STXBP1, ZBTB42, HNF1B, CDK12, SLC5A7, JPH2, TNFRSF13B, RAG1, SLC4A1, DHCR7, IL17RD, STIM1, ARFGEF2, H3-3A, ZNF644, JAK1, SYN3, SLC45A1, TBX6, NCOR1, CRNN, MYH3, SALL1, ACKR1, TNK2, SLC26A4, KMT2C, TRIP4, EIF4G1, LCA5, AKAP9, SLC4A11, TIA1, DNMT3B, ATF7IP, KMT2A, RPE65, KISS1R, TYK2, ATP6V1B1, SRPX2, GLIS3, SLC17A3, IKZF2, SOX4, GATA6, FBXO11, TFAP2D, ATP13A2, ANKRD1, HCN2, GALT, NFE2L2, RANBP2, ERCC1, STAT5B, FGD4, RUNX2, ACADVL, THAP1, FAN1, SOX3, WAC, PSMB8, KRT74, GPIHBP1, MYH4, STOX1, ARX, CFAP410, PTEN, TMLHE, PDGFRA, LHCGR, MSH6, FOXRED1, ASCL1, NAV3, NDUFAF5, GJA1, KMT2B, MT-ND1, CC2D2A, SCNN1A, MED12, SLC25A46, BEST1, TRAPPC11, VANGL2, MPI, SLC20A2, NPHS2, TUBA4A, NOD2, PER3, AFF4, RHD, GLDC, SLC16A1, INVS, BCL10, INTU, ASPM, UBQLN2, TWIST1, SRCAP, PEX6, MCIDAS, PPP1R1B, RASA1, MNX1, ZNF687, PIK3R2, NDE1, NF1, SLC2A1, LOC102723475, DEAF1, KAT6B, DKC1, MAGEL2, NDUFAF3, TBXT, ASXL3, MFSD8, SEC24D, SLC39A13, RNF13, CASR, CCDC50, KCNJ18, LOC102724652, AFG3L2, ORC1, CHCHD2, KRT16, HCN3, NDUFA13, MTRFR, SLC10A7, PKD1, RNF6, DNMT3A, SCARB2, CHMP1A, SLC67A1, BRF1, HES7, CLCN7, CLN8, OPA1, OPLAH, XPR1, SIX6, GRIP1, CYP26B1, RPS6KA3, OSTM1, BBS4, SMC1A, HSF4, SCN9A, TBC1D4, CACNA1H, CLCNKB, SLC6A1, IKZF1, MTUS1, ANLN, MAFA, ZNF408, EGR2, RPGR, ZNF469, TUBB, CYBB, LMNA, SLC45A2, ADGRV1, CCDC170, TP63, GNPTAB, GMPPB, SYNE4, PRKCG, ATP7A, RAG2, CRYAA, POLD1, GAD1, CDH2, IFT54, DMRTA2, PRRX1, FUZ, CSF1R, GTPBP3, ACY1, FAM161A, MLH1, SPRY2, TRIM37, CYP4V2, ELAC2, POTEJ, GBA1, DARS1, MYOZ2, STAT1, DYNC2H1, REEP6, PCLO, MYO5A, ZFP36L1, FGFR4, ATP7B, TERT, AVPR2, PCNT, DNAI1, SLC19A2, IQSEC2, DNAJB6, NPHP4, BICD2, POTEF, GCK, CILK1, DTNA, TUBB2B, FA2H, TULP1, UNC45B, RAI1, ZNF365, DPP6, PSEN2, MTMR14, ZIC3, IGF1R, DNM1, NR2F2, PIAS1, NOBOX, FOXF1, TRPC6, PEX26, ATP8B1, MAP2K4, NDUFAF2, CASK, SMAD4, NFIA, SETD2, HNF4G, ESR1, INPPL1, PALB2, CREBBP, TP53RK, KCNT2, SCN1A, MAP3K7, ING1, UBE3A, SIK1, KLF6, PIBF1, ASXL1, ITPR1, CELSR1, DNAAF2, FLVCR2, SPECC1L, SF3B2, CLDN14, ALPK3, ASS1, AXIN1, TUBB2A, MYO15A, EIF2B3, ABCB6, NLGN4X, WARS2, MAF, GALNS, AIFM1, PIGW, POLE, GSC, KDM6A, CHAMP1, SLC19A3, ARSB, HOXD10, ANTXR2, AIP, PEX1, EDC3, RECQL4, BRPF1, CYP1B1, NBAS, ALMS1, SLC26A8, CPT2, TTR, KRT6B, POU4F2, MYORG, BTK, EIF2B2, HIVEP1, FOXP3, MYBPC3, RAD51C, SIX3, CLCN3, INA, RAX2, NPHP3, RFX5, SLC24A4, IRS1, NR5A2, CDON, VSX2, LMX1B, ADAR, CBL, CEP164, PDE6C, ATR, TCOF1, SURF1, REPS1, KANK2, FLT4, TEK, MKRN3, PIGO, SAR1B, SCN8A, CIC, IKBKG, PHACTR1, TUBA8, MC4R, FAT1, MAP3K4, AKT1, EXOSC3, RIT1, MTSS2, HIKESHI, TARDBP, CAPN3, CSRP3, MYH13, PTDSS1, RAF1, SGO1, FARS2, TMEM67, PIK3CG, ARAF, KMT2D, DICER1, KCNH2, SP110, CXCR4, PDX1, MYH11, TUBA1C, CEP135, POLG, POTEE, PAX1, AQP2, LMNB2, DMRTA1, SZT2, GLI1, RPGRIP1, ACOX1, MPV17, DSG2, PLA2G6, CHCHD10, ZIC1, PSTPIP1, VAMP1

Column: 44320_2024_55_MOESM8_ESM.xlsx-A_Domain-mutation_pairs-prey_gene_name
Genes (500): KMT2C, GTPBP3, AHI1, ZBTB20, FUZ, DYRK1A, RBM20, CEP57, KMT2D, TNFRSF13C, FANCA, KISS1R, STIM1, NDUFS4, KCNJ2, RB1, STAC2, SOX9, REEP6, MYH7B, GNPTAB, COQ2, WWOX, KCNC3, KCNQ2, CHCHD2, DNAI1, RPL5, TFG, KRT17, OPTN, SBF2, OCA2, AVPR2, ACVRL1, BMPR2, UBIAD1, COQ8A, MYH11, MED12, AAAS, INPP5E, ZEB2, SCN5A, STAT3, STOX1, SQSTM1, LDLRAP1, MSX1, ALMS1, ANKRD11, KCNJ1, ZFHX3, MAGEL2, ARL13B, SETD5, FOXRED1, SLX4, COX15, STK11, CARD10, BRIP1, CHD4, GAA, FGFR1, RUNX2, MYH7, MYCN, SURF1, CUL7, EGFR, FLNA, SASH1, CDH3, BBS1, POLG, MYH9, SOS1, SZT2, GATA6, NDUFB11, BCL11A, PAX6, CASR, BLOC1S3, WT1, GALT, FAM222A, EVC2, ZBTB42, SOX17, SCN9A, KRT74, DISC1, RERE, CHCHD10, MYH6, BTK, ARSB, FHL1, DOK7, PRPF6, RSPH4A, ACAD9, PRKAG2, DHX38, PDHA1, MYO15A, WNK4, PKD1, MYBPC3, PCCA, TRPC6, MAGI2, MSL3, MSH2, GPIHBP1, CASK, NPC1, HSPB1, PAX5, BLTP1, IKBKG, CDC45, WFS1, MUTYH, SSUH2, PSTPIP1, CSNK1D, FLVCR2, CPT1A, AR, PCNT, SLC16A2, FA2H, KRT5, CNGB1, PANK2, PDE6A, AKAP9, AGPAT2, CLN6, KMT2B, FAT1, SLC7A9, RECQL4, WRAP53, MATR3, NACC1, FLG, CBL, PDX1, SLITRK5, DNMT3B, ESPN, CLPB, KCNQ3, LITAF, CBS, KRT1, ALPK3, GYS2, TWNK, SLC4A1, SLC38A8, TMEM87B, JAK3, XPC, IFIH1, TP63, ERCC1, ABRAXAS1, MAF, ATF7IP, MAFB, KCNT2, DYSF, RYR2, GOSR2, PLP1, SMAD4, POGZ, ISG15, BSCL2, DNAI2, MTPAP, CAPN3, ABCB4, TRPV4, CFTR, ALX3, ARAF, CCDC40, SMARCA2, GUCY2D, EFHC1, NIPBL, TTN, PPP1R1B, FUS, CHEK2, ASXL3, SLC52A3, CHD2, NAV3, UBA5, CEP135, TAB2, TINF2, CEP120, SCNN1B, SRCAP, PDHX, TNNI3, NSD1, NBN, SLC26A1, BCL10, PEX6, KRT9, POLA1, PRDM5, SMN1, NEXN, KCNQ1, PRDM1, PHOX2B, TSEN34, TYR, MARVELD2, UBQLN2, SYNGAP1, WRN, DHCR7, CIC, GATA1, GLI2, RARS1, CHD3, CLCN1, SALL1, RDH12, FANCG, KNSTRN, DUSP6, HGSNAT, NTRK1, BBS2, PIEZO2, CDKL5, FBXO7, NDUFB8, ARID1A, RTN4R, TRIOBP, HNRNPK, PAFAH1B1, KCNH2, ASNS, ASXL1, AIRE, IL2RG, ANXA11, HMBS, NR5A1, SCN1A, FOXC1, STRA6, CLCNKB, TFAP2A, FSHR, DSP, SLC22A5, BRCA2, RETREG1, MRE11, OTX2, ARFGEF2, NLRP12, DEPDC5, RBM15, ZIC2, EGR2, MYO7A, BAG3, PLEC, TSC2, NOBOX, CHD7, MITF, PDE3A, GJA8, DNAAF2, KCNE1, DKC1, PQBP1, APC, PAX2, EPAS1, TBK1, ZNF469, MAPK8IP3, HADHA, ACTN2, KCND1, LBR, TWIST1, FOXG1, CREBBP, INPPL1, GP9, SATB2, WDFY3, CFAP410, MT-ATP6, SLC2A1, ARHGEF10L, GLDC, EP300, ZNF526, CTNND2, TUBB3, ZIC1, ANK2, STAT2, CSRP3, MTMR14, POMT1, DCC, POLR1C, ABCG2, ING3, TPM1, MAP2K4, RBM10, POLR3B, RAF1, SPRED1, SVIL, HUWE1, INCENP, SP110, TBXA2R, CACNA1C, SGCA, SPEG, MPDZ, MECP2, ELOVL4, CDT1, BLK, PNKP, NUP107, NALCN, RYR1, BUB1, HNF1A, FOXL2, SLC29A3, IRS2, TMEM67, DCTN1, RNASEH2B, AKT1, ABCA4, SPTAN1, FMN2, TPM3, STAMBP, CENPF, DNAH11, CDH1, ABCB6, IRF8, NDUFS6, POMT2, NFE2L2, TRAF7, UNC13D, KMT2A, CPS1, NRL, PGAP2, EMD, LDB3, AUTS2, BMPR1A, HIKESHI, ATM, PRUNE1, LCA5, HCN1, BRCA1, BRAT1, DMD, MLH1, PINK1, RNF13, INAVA, KIF1C, GATA5, USP8, PKHD1, RPS6KA3, COLQ, GATA4, KIF1A, OSTM1, PIK3R1, GRIN2A, KIT, SKI, APOB, ATRX, IRF6, TSC1, TARDBP, NANOS1, WHRN, TBC1D24, UNC119, MBD5, TYK2, ACADVL, LMNA, PRX, DPF2, BCOR, PTPN22, SPART, SLC26A4, MYPN, PSEN1, BARD1, LDLR, MAPT, SH2D1A, TFAP2B, PDE4D, TP53, PKP2, PEX13, PEX1, PTCH1, KCNQ4, SMC1A, PALB2, MYC, KRT14, SPECC1L, LZTR1, MED13L, MKS1, GAD1, PMS2, GIGYF2, SIX3, ARID1B, DCAF6, TNNT2, KAT6A, NKX2-5, SYNE1, GLIS2, MPC1, BICD2, PRKN, OPA1, NLRP3, DYNC1H1, CRYAA, SLC12A3, SH3BP2, LRTOMT, RET, OTOF, CYBA, ATP6V1B2, CACNA1H, GJB1, ROM1, TTC19, COPA, ORC1, DES, SMARCA4, VCL, ATP8B1, FOXC2, CACNA1A, SOX3, CTNNB1, GFAP, MLC1, ABCC6, CDKN2A, SCNN1A, MYOZ2, SLC7A14, RHBDF2

Column: 44320_2024_55_MOESM13_ESM.xlsx-Primers-Protein
Genes (6): SQSTM1, MAP1LC3B, CTNNB1, ABRAXAS1, CDC45, KPNA4
